Paper: PMC13337095
Source: Rummagene, which extracts columns of genes from supplementary tables. Genes are given as human symbols even where the study used another organism, and not in the table's order.

Column: ADVS-9999-e22159-s002.xlsx-Sheet1-M1; ADVS-13-e22159-s005.xlsx-Sheet1-M1
Genes (1062): CCDC88C, PID1, FSD1, CKMT1B, PDLIM7, ITGA10, SLC2A13, ZSCAN18, GNAL, CLGN, LYL1, TMEM8B, ZNF385C, SMAD3, TES, LRRC20, CAVIN3, PLAAT3, MLLT3, APOBEC3D, TRIM46, SPTBN1, S100A2, POLB, ENTPD1, PLA1A, CEBPE, P2RY2, SERPINB10, THAP10, SNX21, SERPINF2, ZNF501, NRG2, FAM53B, LYPLAL1, SLC6A12, SP4, PDGFRA, FEZ1, ABCG1, ADAMTS2, KLF4, AS3MT, CAVIN2, SEPTIN4, FERMT2, SMARCD3, HSPBAP1, WDR49, BEAN1, FLNB, GPT2, HVCN1, GDF9, C16orf86, SLC1A4, GEM, HHEX, DAPK2, SYNPO, FCGR1A, AFAP1L2, S100A13, ACCS, CA13, APOL2, SYNC, RASAL3, LTK, KLHL6, FZD1, C1orf115, GUCY1A1, PIPOX, CDKN2A, JMY, TMEM140, TSTD1, SOX30, CBX7, TUBE1, RAPGEF5, ST3GAL6, CIBAR1, LCT, MYO15A, PRX, MPPE1, GPA33, CPD, UBD, BSPRY, CGNL1, KNSTRN, XIRP1, NUCB2, KIF17, RPS6KA2, AK8, ZNF507, XYLT1, ANKRD2, ALDH2, SLC11A1, PLEKHA6, NCF1, TRIM69, C1orf162, EYA4, AKAP13, ALDH3A1, PAG1, TRIB3, PNPLA1, SLC25A37, THRA, APOL4, MEGF6, EPHX2, ADM2, RPL39L, MSC, INSR, PDGFRB, PLXNA4, SMCO4, SYNGR3, SOWAHC, APOL3, EIF4EBP3, RCAN2, EPB41L4A, ZNF334, GBP5, C12orf75, PIERCE2, TNFAIP2, CDA, ACVRL1, RPS6KA5, MEFV, MYCBPAP, CDCP1, CIB2, PATL2, MYLK, HMGB3, SYNPO2, ORM2, REPS2, RETREG1, SCN3B, SH3BP5, PDE7A, STPG1, HR, CDKN1C, MXI1, ITPRIP, VWA5A, KLHL3, INPP5F, LMNTD2, GRIK4, HAPLN3, ZFP90, ZSWIM7, INPP4A, IL23A, POLD4, ELOVL3, ARHGAP9, STAP2, NR1D1, PRDM8, ZNF396, NFE2L1, RNF144A, TGFBR2, ALDH1A1, WEE1, COL16A1, GJA4, ITIH1, CDK14, FBN1, CXCL9, CCT6B, C4A, HCAR2, ANKRD24, GBP6, GPR173, TCEA3, ARMH1, ANKRD29, GBP3, ACAP1, CDC14B, PLEKHG3, GUCY1B1, C21orf91, VSIR, NEURL3, STX10, PLAAT4, FCHO1, AKT3, ZNF610, CIDEB, BBS12, IRF1, TTLL3, HLA-DOB, NDUFC2-KCTD14, ANKRD22, GCHFR, TSPAN13, SIPA1L1, ST6GALNAC2, TCF7L2, FAM107B, H3C7, GRPEL2, TMEM154, TMOD1, TMEM119, STING1, PIK3R3, SPSB2, HLA-DOA, CD33, CATIP, RAP1GAP2, ETV7, SSPN, ADGRE3, LHX6, TXNIP, ATF3, OAF, ZFTA, ITPR3, N4BP3, LZTS3, FAM120C, PLPP1, SLCO4C1, GSTK1, ITGAL, MIS18BP1, LHFPL1, CBLN3, ZDBF2, TMCC3, PDE4B, ASCL2, LPCAT2, NOXA1, SPRY4, RGS11, PLEKHG1, SERPINI1, PPIP5K1, STK38L, MPP7, RILPL2, GRB10, VANGL1, GNGT2, TTC39C, FAAH, CHAC1, CAMK4, BBC3, ALPK1, DNMT3B, CXCR3, NBPF4, LINGO3, CKM, RGS5, TRNP1, LRRC9, FCAR, AMOTL2, ASPHD2, ANK2, THNSL2, EPS8L2, VPS9D1, CES1, GPR68, LSM6, RNF212, WARS1, RCSD1, ZBED8, JDP2, CLDN19, ABLIM3, ATOH8, ITPR1, EDN1, INPP5J, H4C6, PRSS27, PTGER4, AHCYL2, KRT7, CDC42EP4, CD72, RMI2, DSCAML1, IDO2, MTSS1, IL15, DENND2C, ICOS, ACSM3, PPP1R17, ZFPM1, ARPC4-TTLL3, KCNB1, VEGFC, WBP1, PSIP1, CLU, LMTK2, TRPC5OS, ABTB3, ALDH1L2, C4B, WFDC2, RHOH, ABCC11, PMAIP1, RORB, P2RY8, SLC22A31, TMEM79, TRIM16, HAP1, SHISA4, CDS1, TLE6, CXCR2, AMT, ANKMY1, KCNMB1, IGFBP3, ZFP64, ARMC9, CP, PARP3, SLC35H1, RIN3, BTN3A3, F2RL2, IP6K3, KL, SRD5A1, GSTO2, PRCD, TMEM144, WDR54, CYP3A7, PRMT2IP, COXFA4L2, KLHDC8B, LOC728743, HMSD, SLAMF7, FAM227B, HK2, TNF, SHMT2, PDZD4, GGH, RAD51, PBX1, ACER2, PDE2A, CASK, SESN2, FRY, SLC19A1, ABCC4, SLC6A9, FLT3, STARD10, GYPC, SH2D3C, STK33, OTUD7B, IGSF22, MTTP, SLC7A1, ZNF429, CD9, MBOAT1, PECR, ELOVL7, TMEM25, NAALADL1, MAP2K5, ZEB1, CYBB, LMO4, CEP120, FMO5, GDF15, IFI27L1, NRXN2, PLAC8, PTPRN2, PROB1, ARHGEF3, RAB31, NLRP1, RGS3, CCDC69, RAB3D, TTLL1, DGAT2, PATJ, STEAP1B, PHLPP1, STAMBPL1, WLS, DGCR6, CCDC85C, PLCH1, ABCC6, BMERB1, ARHGAP32, ACOT11, FRAT1, MPZ, RAD51D, SSC4D, SIX5, PADI2, ARHGEF5, DRC7, FRMD3, CD79B, MYLIP, IFRD1, SEMA6B, TBX21, AMOT, PCDH12, RIPOR2, MMP25, CARMIL3, CXCL3, LAMP5, SLAMF8, IDO1, ACP3, TMEM216, HDAC5, EXPH5, SLC35A1, C11orf21, ACTA2, ATG16L2, ZNF572, HDDC3, TBL1X, ZP3, IMPA2, GINS4, NAT8, PIGZ, AMZ1, TPM2, IRF8, RNF150, PTK6, CDC42BPG, RASGRP4, SPATA18, TRPA1, CDKN2D, EVI2B, GALNT3, CSTA, PHLDA3, PDE4D, TIGD2, CFAP58, EXT1, ADCY4, BHLHE41, FAS, CTAGE8, FGF2, HABP4, ULBP1, FBXW10B, LIMK2, STARD8, ABHD14B, TMEM163, PCP2, SLC7A5, INPP1, CXCL11, PLA2G2D, ANXA8, S100P, PSAT1, DRGX, PHKA1, TSPAN9, GLT1D1, ADORA2B, FAM78B, ZNF835, SCCPDH, CLEC4D, ARHGEF38, TIFA, DIAPH1, BET1, STX1B, SNTB1, PLA2G4A, LDLRAD3, IL6, GRAMD1C, CCND2, FOXM1, SLITRK4, NEDD9, PLAUR, MAPRE2, NR1D2, MYLK3, PRPF40B, PCNX2, ANKRD35, ZMYND15, KLHDC7B, TM6SF1, MEGF9, TCF19, STARD13, SIRPD, TTC7A, KHK, ITGA1, MEP1A, PDE6H, TSC22D1, ACAN, PCBP4, AHRR, GBP2, CLEC2B, PTPRU, SYTL1, ZNF608, LUM, PLLP, GBP7, PRCP, C1QTNF3, RAG1, RAB11FIP1, KCNQ3, SYTL3, TRIM2, ADGRA2, AARS1, GSTA4, WNK2, EFEMP2, ZDHHC23, CYP27A1, KCNK5, IL31RA, SDR42E1, PARD6B, BCL2L14, NHSL2, TNFSF15, LTB, COCH, BIN1, HPCAL1, DOK5, GUCY2F, SOWAHD, SMPDL3A, PTGES, AOC3, ABHD2, MIA, CXCL10, MCUB, CFAP20DC, XKR6, SGMS2, GBP1, UPK3A, PRF1, AP1AR, YPEL4, MAP4K5, PALM2AKAP2, MAP3K7CL, MPO, MARCKSL1, FOXD4L5, SPTB, CD70, HLA-DMB, SERINC4, MATN2, MEF2C, ARMCX2, TIPE3, CHRNA1, PDZD7, CNKSR1, XKR8, BTN3A1, SLC2A9, IL12B, TCP11L2, ZGLP1, CLEC5A, ITGB7, ZNF280B, GGT1, ALOX5, LMNB1, GDPD5, MYO1A, AFF2, SGCB, ASNS, SMIM14, SLC12A3, PCK2, ATP2A3, CEBPA, CEACAM4, LRRC8C, FAM124A, SUSD3, RARG, AGPAT2, GIMAP7, PPP2R3B, CLCN4, PFN2, CACNA1F, EBF4, CYP2S1, ADGRG5, SLFN13, MLLT11, PERP, FAM117B, PRKAR2B, BCAS3, CRTAM, FANCE, CSF3, ANXA8L1, TMEM139, FAM13A, MST1R, RSPO3, FAM241A, TMEM169, PANK1, ZNF436, ACP6, CHRFAM7A, SPACA9, CLDN7, CCR7, SYCP2, ATF4, CLEC4E, ACKR4, CNOT12, H2BC9, GLP2R, PLEKHA7, C1S, SPATA12, MPP3, SPTA1, DEGS2, CPAP, CLCN7, FYN, METTL9, DDB2, PRKCB, KLHDC9, LPGAT1, RGS9, CEACAM3, FHIT, SLC1A5, CYP3A7-CYP3A51P, SIGLEC5, ITPKA, SLC4A5, CELF6, CRISPLD2, AMY2B, PTPN20, DNAJC5B, HGF, LRRK2, ECHDC3, SLC25A47, GCSAM, PLCL2, MAP4K1, RALA, NDRG2, CARMIL1, MEI1, CYSLTR2, CATSPERE, SCARF1, KRT10, P2RX7, BCL2A1, TNNI2, CRABP1, RPLP1, HCAR3, OCLN, CCND1, IRAG1, COL9A2, NAPSA, SDCBP2, ASAP2, OGA, BRME1, NINJ2, TUBA4A, ZNF311, LST1, TESK2, SLIT1, CARMIL2, GPRIN3, KIR2DL4, PHGDH, UBE2E2, SLC25A12, PROSER2, HEXIM2, HSBP1L1, NFAM1, CLEC6A, MTHFS, TSC22D3, SPATA24, SIRAL2, GHRL, RAB27A, PLEKHF1, S1PR4, GAREM2, SIRT5, CD14, KSR1, EPHA1, ROBO3, FAM220A, ICAM2, AOC2, DBP, GINS2, IL27, TJP3, RNASEH2B, ANKRD28, RHOU, BTN3A2, ADORA2A, LSP1, BOC, DUSP7, RAD54B, SLC9B1, EXOC3L4, NT5C3B, VAMP5, IRAG2, DEPTOR, SIGLEC11, MYEOV, KIF23, SLC45A4, BEGAIN, DTD2, LAMA3, ISL2, SEZ6L, FZD6, GBP4, LPXN, ENPP5, OSR2, LDLRAD4, ACSM1, CA11, CDKN2B, P2RY14, ASB9, DDIT3, APOBEC3H, DLGAP2, TMEM138, PLPP7, TMEM38B, IRAK3, PLCB4, ITGA7, PRAME, SCART1, ZFAND4, MTMR8, MTMR11, HHIPL1, YPEL3, TMEM158, ASAP3, B4GALT6, HEBP2, PSTPIP1, LYRM9, ENO3, RSU1, MCM2, ABCD2, SLFN12L, CCDC102A, ZFYVE9, GAPT, RINL, CCDC154, CREB3L4, SLC38A2, FUT7, TRIM58, STX6, AGA, RAB39B, ELF3, KLF5, CARS1, DMWD, EVA1C, ADAMTS4, PAK1, FOLR3, ABLIM1, SH3TC1, LYPD5, CCPG1, COMMD6, EEIG1, WDR31, AKTIP, SCMH1, ADGRD1, MAMDC4, STAT4, DHTKD1, COBLL1, CFH, EIF4EBP1, TRIM39-RPP21, A1BG, BCAT1, MUC12, MCC, CALCOCO2, OPRL1, MYCL, PDK4, CCDC88B, LFNG, ALOX5AP, SCARA3, CAV1, BLM, FCRL6, FAM167A, MET, NTN1, LRRC61, COLQ, RELL2, GPR12, FAHD2B, S100A4, F8, STX11, TANC1, ZSWIM5, GRK5, PRKCH, LRP11, GPM6B, EPHX3, MYO7B, SLC27A2, KCNJ15, SLC22A15, CXXC5, ADAM19, S100A6, UPB1, GNG11, VWA3B, RHEBL1, CYB561A3, HMGA1, RAB29, FLRT1, SLC8A1, CTLA4, ISOC1, C5orf63, P2RY10, SERPINB7, FHOD3, PMEPA1, XPOT, ST6GALNAC3, MICAL1, MYADM, TRPC1, DHRS9, KIAA0513, ZFP92, OSBP2, RNF24, CST7, MCF2L2, PIK3IP1, TMEM131L, FAXDC2, GPR157, CAMK2D, TBKBP1, HERPUD1, DOP1A, CAND2, C19orf12, LPAR3, MACROH2A2, CEP15, RASGEF1A, HDAC11, ZDHHC4, GPC5, NFIX, ZCCHC24, C4B_2, NEMP1, GRIN1, DUSP10, CEBPG, FAM131B, RBKS, GCH1, DOCK9, LIPT2, ICAM3, EPS8L1, RASGRP2, C12orf57, CEACAM21, LRP5, PTTG1, PKIG, CCDC122, SLC9A9, RNF149, TNFSF4, NPHP1, SORL1, CD1D, MKS1, SNX18, OCIAD2, SLC9A7, CCDC149, DLEU7, E2F7, PIF1, KIF5C, MTFR2, DYNLT2B, MKX, CRISPLD1, ABI3, IGFBP7, ARRDC5, ERLIN1, LRMDA, ITK, CEP55, ZIK1, TLR4, ME1, LRRC75B, EPHB6, NOD2, RALGPS1, GOLM1, OPTN, ARHGAP20, LRRCC1, ARID3B, GRIN3A, NT5M, PTGS2, DENND6B, ETS1, NYNRIN, ABCA5, AJUBA, FZD4, SLC24A4, AUTS2, SH3BP4, JPH4, PYCARD, ACACB, ARHGEF35, NLRC4, ARHGEF28, MGST1, VWA8, HDAC9, PELI2, NIPAL3, LAT, MARVELD2, CBS, CATSPER1, CADM4, PAPLN

Column: ADVS-9999-e22159-s007.docx-0-Cytokines; ADVS-13-e22159-s009.docx-0-Cytokines
Genes (12): LTA, TNF, CCL8, IL7, KITLG, CCL17, CXCL9, VEGFA, CCL7, IL10, IL2, CCL1
